Paper: PMC6359771
Source: Rummagene, which extracts columns of genes from supplementary tables. Genes are given as human symbols even where the study used another organism, and not in the table's order.

Column: 13020_2019_Article_225.nxml--Primer_name
Caption: mRNAs related to the occurrence and development of DD. Purified total RNAs isolated from **1**  mRNA and lncRNA primers for quantitative PCR analysisβ-actin (H)CXCL8CXCR4DUSP2IL1BNR4A2OSMNEAT1
Genes (6): IL1B, DUSP2, CXCR4, OSM, CXCL8, NR4A2

Column: 13020_2019_225_MOESM3_ESM.xlsx-up-Unnamed_2
Caption: 0.05 and fold change > 1.5; Additional file 2: Table S1 and Additional file **3**  Additional file 3. Differentially expressed circRNAs
Genes (87): PDZD8, UBAP2L, HSD17B12, ZMYND8, CLEC16A, RNF10, NSD1, HP1BP3, PRKDC, GDI2, AFG2A, FRMD4A, AGO2, ZC3H18, CLK1, CLASP2, ZNF569, DDX6, BANP, TAOK3, LIG1, RELB, BCL11B, KIF23, RECQL4, LRRFIP2, CUX1, CARHSP1, TENT2, TMEM138, TFCP2, PSMD4, FAM120A, ARHGEF12, POMT1, CRLF3, UBAP2, FUBP1, WDR59, HACD1, WBP1L, CAPRIN1, SOX6, USP32, TAOK1, UHRF2, SLC7A6, SPAST, FECH, YIPF6, PRKCSH, NNT, NUP160, KIF15, PCMTD1, DCAF17, QSOX2, GNB1, HPS4, PDS5B, HDGF, ENOPH1, USP48, PHF3, RNF38, TMEM131L, IREB2, CTCF, XPO5, ACTR10, SUCO, NPLOC4, RBBP8, MYBL2, NUP98, ASAP1, KHDC4, GATAD2A, ATP11B, CELF1, CACUL1, RELL1, ANXA7, PHC3, SCFD1, YPEL5, TOP3A

Column: 13020_2019_225_MOESM3_ESM.xlsx-down-Unnamed_2
Caption: 0.05 and fold change > 1.5; Additional file 2: Table S1 and Additional file **3**  Additional file 3. Differentially expressed circRNAs
Genes (136): SUCO, CENPH, RBM39, ESYT2, GON4L, ASXL2, SCLT1, SANBR, PPIL4, NPAT, FGD4, RAD18, UIMC1, ORC5, SBDS, KIF14, DENND4A, EEA1, LARP1B, ANKIB1, PNN, SETD3, MARK3, PAIP2, NEK1, SLTM, ASAP1, BACH1, KANSL1, CANX, MKLN1, PTPRA, FNIP1, USP15, MED13, CTDSPL2, AKAP7, ATAD5, PHLPP2, POLK, NUSAP1, KMT2E, TXNDC16, RBL1, STRN3, GPBP1, AGTPBP1, PTPN4, KLHL8, KIF5B, DNAI4, MORC3, CHD2, RPRD1A, SPIDR, DEK, XRN1, IQGAP2, CRCP, NAP1L4, PICALM, PKN2, GOLM2, ATF7IP, RNASEH2B, ZC3H6, ZNF638, WAC, UBAP2, BRWD1, SKA3, TCEA1, PRRC2C, NCOA4, RNF168, RANBP9, FBXW7, ANKRD12, AFF2, PBX3, SWT1, N4BP2L2, USP3, TRPM7, TBC1D14, ATAD2, TOP1, SLK, GAPVD1, HP1BP3, NEIL3, CSPP1, CDYL, ZBTB44, CENPK, KIF20B, UBXN4, SMC4, RBM33, AGGF1, ABCC4, NCOA2, SEC62, BBOF1, CSNK1G3, DLGAP5, DNMT1, FBXO9, USP25, CCDC66, TCEANC, OPA1, HNRNPM, NEMF, USP33, CCAR1, ZCCHC7, RSRC2, FCHO2, ASH1L, MAN1A2, FLACC1, CNTLN, BMP2K, SGMS1, HAUS6, SOX6, DNAJC2, RNF169, EIF3J, KMT2C, CCDC88A, ATRX, EPB41, CARNMT1, GOSR1

Column: 13020_2019_225_MOESM2_ESM.xlsx-up-Unnamed_1
Caption: Compared to BDD, 610 (99 up-regulated and 511 down-regulated) and **2**  Additional file 2. Differentially expressed mRNAs
Genes (96): SCARF1, TOM1, H2AC16, IL4R, ATG2A, PTGS2, CD14, DDIT4, NFKBID, ASPRV1, FCAR, ZC3H12A, SIK1, G0S2, SERTAD3, PHACTR1, MIDN, JUNB, H2AC15, SLC15A4, RGS1, RUBCNL, CXCL16, ICAM1, PIM3, CXCL8, CXCL1, HIF1A, SOCS3, NR4A2, SFN, CEBPB, LRFN1, JOSD1, DUSP1, TNFAIP3, MARCKS, MAFF, AP5B1, ZBTB7B, NFKBIZ, CHSY1, FOSB, EGR3, GTPBP1, PLK3, ERF, HCAR2, ADM, JUN, SAT1, PDE4B, DDIT3, JUND, CFAP45, CD69, TREM1, HCAR3, TRIB1, AMPD2, PER1, SLC2A3, AREG, IRS2, TAMALIN, STX11, FPR2, CD83, CSRNP1, PLAUR, GLUL, ARID5A, OSM, DUSP2, SPATA2L, SLC49A4, DUSP5, CXCR4, NINJ1, RAB20, DNAJB1, SLC16A3, PLAU, GADD45G, SH2B2, DGAT2, ADGRG3, METRNL, CREM, CYTIP, PFKFB3, C17orf107, FOSL2, NLRP3, LIMK2, TOLLIP

Column: 13020_2019_225_MOESM2_ESM.xlsx-down-Unnamed_1
Caption: Compared to BDD, 610 (99 up-regulated and 511 down-regulated) and **2**  Additional file 2. Differentially expressed mRNAs
Genes (506): FRG1, ZNF580, CD3D, NOL7, ATP5F1C, BTN3A2, EPRS1, SLC30A1, PNRC2, GPATCH1, ZNF701, RHOU, SIGLEC8, ZNF699, YJEFN3, ITPA, UTP23, BUD13, KIN, MRPL50, MDP1, SSR3, PPIB, H1-3, ZNF736, ZNF33B, ZNF189, DAPP1, GIMAP4, NAT1, TTC16, PPIAL4G, COA5, CCT4, BTLA, HSD17B11, ASNSD1, ZNF17, GPR18, SLC60A2, SLC35A1, STAM2, VPS72, WDR53, GIMAP8, AGAP5, RGS14, ZNF146, TMEM42, SNRPE, PAXX, FAM111A, GIMAP1, FCRL6, SRFBP1, SRP19, RBP7, DNASE1, ZRANB2, MESD, RPS7, CD48, H1-4, ZNF512, CCT5, B3GAT3, SMN2, EXOSC3, SMIM15, CASP8AP2, RPS6, CEBPE, RNF25, LAIR2, AVIL, INIP, TUT1, CD160, C1QBP, CCDC125, HDAC1, NSFL1C, ZKSCAN4, PCID2, RTP4, GLRX, PRR5L, PLGLB2, ZNF852, RPL7, TTF1, MRPL24, SELENOF, TAS2R4, ZNF594, PIK3R6, RPS18, TMOD2, USO1, EIF5B, NDUFB1, RSKR, COMMD8, PCYOX1L, EOMES, PLEKHJ1, ACBD5, RIGI, XAF1, EDRF1, ELP3, MRPL44, ICMT, KRCC1, ASTE1, RINL, CYB561D1, VAMP1, RNPC3, ZNF224, LRIF1, ZNF510, PSIP1, CISH, GZMH, ZNF780B, SURF6, DHRS9, BTN3A1, RPS20, NCBP2, RBM12B, RPL14, ARL11, KCTD12, LTA, GIMAP7, GZMA, MED8, PTGR3, H1-2, ORMDL2, KBTBD7, M6PR, ZNF217, OLIG1, CCM2, ZNF623, PEDS1-UBE2V1, LDHB, TAS2R3, ZNF397, PPID, SIGMAR1, RWDD3, ARRDC3, ESD, XTBD1, UQCRQ, GZMK, CDC5L, ZKSCAN3, SLC35B2, AHNAK, KBTBD6, HMGN3, EXOC1, TRMT6, TFB1M, RNASEL, SEPTIN1, JAML, ZNF737, DIDO1, DDX55, HSPA8, WDR5B, TXNDC9, HHEX, LLPH, MRPS26, IL1B, NSL1, KCNK6, SDAD1, GIMAP6, COXFA4, VPS54, MRPL58, RNF20, TMSB10, RPL6, NUP43, SEC62, PAQR8, XCL2, CD52, FAM43A, LAIR1, METTL18, PRMT6, EEF1B2, RPL17, ZNF439, CISD3, PLAAT4, THAP1, PMVK, YTHDF3, UFM1, RPL39, BAZ1B, PRPF19, GTF3A, IGSF6, RPL34, CDC16, SLTM, ZNF841, MTIF2, LAMTOR2, LTV1, TMED2, CD101, SRP72, PGM2, ARL6IP5, PRKACB, COMMD6, TRIM21, COA6, TTC9, ATP5PB, SLC7A6, BLOC1S2, TASL, GIN1, PRP4K, ATP5MK, PYURF, CCR5, RPL5, TMEM106A, RMI1, TRIM56, RPAP3, GBP1, BST2, CLK2, CMC4, TNFSF10, EIF4B, ARCN1, STX7, INO80E, HOMEZ, MRPL17, APOBEC3D, XPO1, H4C4, TRMT13, H4C13, STAP1, SLFN5, HMGN2, FASLG, ZNF770, WIPF2, KARS1, LST1, CD244, CAPNS2, XPA, TMEM60, RBM48, SMG8, CCDC142, RECQL, HMGCR, CD180, ZNF436, CD3E, RBM18, RPS24, MYCL, NAXD, MTERF1, SIRPB2, TIMM29, FAM78A, NLRC3, CD27, EVI2B, SNRPD2, TMEM79, TP53RK, MNDA, POLR2K, KLHL9, BLZF1, KCNE3, AIF1, CLDN9, CLC, UTP3, RIMOC1, CALM1, ZNF808, ZNF557, LEO1, CTR9, ZNF646, RPL35, SLC35B3, RPL36AL, IWS1, YWHAH, TENT5A, UPF2, EIF1AD, GON7, SNRPC, SAMD9, CSTB, H4C12, MYL12B, ESCO1, BATF, HSP90B1, GPATCH11, PSME2, PMM2, BTN3A3, CWC22, RPL10A, TRIB2, TMEM223, SNX11, NIP7, RPP38, TMEM252, PTGDR2, HIF1AN, ZNF816, CCDC71, TIPE2, FOXN2, MPHOSPH10, KIF20B, NIPSNAP1, ZNF589, KCTD7, APOBEC3C, THYN1, RPL23A, PTGDR, ZNF700, TRIM52, STK4, IL5RA, LAMTOR4, TSTD1, GIMAP2, MYL12A, C7orf25, CCT6A, RPS27A, CEP19, EIF3E, RARS1, GOLGA5, ERAP1, KRABD2, TRIM27, TRAF3IP3, TSLIG3A, ZNF22, POLR3GL, CBX1, OGG1, RAD50, NOL12, RPL26, NIFK, TRIM34, RRM2B, CD2, CCDC117, TMEM229B, SMIM3, TTC22, IL16, TGS1, C1orf162, SOWAHD, MT1E, TYW3, ARHGDIB, RSBN1L, MYCBP, C11orf21, BBOF1, IFI16, ZC3H13, KLRG1, TRIP11, STK17A, ESF1, MLX, PPP1R21, DSN1, ZNF543, APOBEC3G, CSTA, ANXA1, DENND2D, ZNF780A, GGCT, ZFP3, RNASET2, CD33, ZNF514, MS4A6A, GTF2E1, NDUFAF1, LARP4, MRPS31, ZNF559, CMTM2, KCNJ2, MRPS18B, ZNF322, ALOX15, RPL23, GAPT, PHF11, EIF2S1, ZNF845, HVCN1, SIRPG, RPL9, ZNF664, BIN2, CX3CR1, ASF1A, RPL29, DDX23, S100A10, CNTRL, HMGN4, PPP1R8, ANXA2, GLIPR1, AGER, CSNK1G3, RPS19, N4BP2L2, RBBP4, TRIM4, SCIMP, CRNKL1, ZNF830, MAK16, ZNF211, FGL2, DYRK2, FH, SLAMF6, MGME1, HTATSF1, ADGRG5, ZNF836, CD40LG, MICA, DDX1, CTSW, RRS1, FGD2, SP4, CEP162, MTIF3, BZW2, MAT2A, RNASE6, IL32, ZNF33A, DBI, ID3, CASP8, RANBP6, ZNF786, NMI, BBS10, PBDC1, IL27RA, AP3M1, MPHOSPH8, SIRAL1, UTP14C, HMOX2, ZNF79, MRFAP1L1, ZNF182, DEXI, CGAS, LSM7
